Paper: PMC11993985
Gene lists read by software from the paper's tables and supplementary files (Rummagene). Names were converted to human gene symbols, whatever the organism studied; row order is not kept.

Column: 13287_2025_4294_MOESM1_ESM.docx-0-Gene
Genes (16): AMBN AMELX DLX2 DLX3 DLX5 EYA1 FOXA2 GAPDH KRT18 PITX1 PITX2 POU5F1 SIX1 SOX1 SP6 TFAP2A

Column: 13287_2025_4294_MOESM1_ESM.docx-1-Antibodies
Genes (10): AMBN AMELX NANOG PITX1 PITX2 POU5F1 SIX1 SOX2 TFAP2A TJP1
